Gene lists read by software from the paper's tables and supplementary files (Rummagene). Names were converted to human gene symbols, whatever the organism studied; row order is not kept.

Genes (9): C2, MT-CYB, MT-ND1, MT-ND2, MT-ND3, MT-ND4, MT-ND4L, MT-ND5, MT-ND6
Column: evr140.nxml--Mitochondrial_Genes
Caption: been widely used as a molecular barcode to distinguish species (Hebert et al. 2003; **table 3**)  List of the 13 Mitochondrial Protein-Coding Genes, with Their Expected Full Gene Length in Base Pairs (from the Complete Mitochondrial Genome Sequence from Schizaphis graminum, an Aphid Species)CO1CO2ATPF08ATPF06CO3ND3ND5ND4ND4LND6CYTBND1ND2

Paper: PMC3319000
